Paper: PMC11166944
Gene lists read by software from the paper's tables and supplementary files (Rummagene). Names were converted to human gene symbols, whatever the organism studied; row order is not kept.

Column: 41467_2024_48920_MOESM1_ESM.pdf-0-Unnamed_0; 41467_2024_48920_MOESM1_ESM.pdf-1-miR-125b-5p; 41467_2024_48920_MOESM5_ESM.xlsx-21_genes-Unnamed_0; 41467_2024_48920_MOESM5_ESM.xlsx-21_genes-Unnamed_1
Genes (21): IKBKG, MSH5, SAPCD2, ADGRL2, SLC2A4RG, MBD3, PDPR, ARL6IP6, CCDC71L, NIBAN1, MKI67, CENPP, CENPE, APAF1, TSEN15, XPO6, SLC7A1, MXD3, SREBF1, MTHFD1L, DDIT4

Column: 41467_2024_48920_MOESM1_ESM.pdf-3-CCDC71L
Genes (17): XPO6, IKBKG, MKI67, SLC7A1, MSH5, MBD3, CENPE, CENPP, PDPR, MXD3, SREBF1, MTHFD1L, TSEN15, DDIT4, SLC2A4RG, NIBAN1, SAPCD2
